Source: Rummagene, which extracts columns of genes from supplementary tables. Genes are given as human symbols even where the study used another organism, and not in the table's order.

Genes (12): CTNNB1, CTNNA1, ATRX, TP53, TET2, ERCC4, BRCA1, PIK3C2B, RET, BCL6, SOX9, ROS1
Column: CAS-115-4045-s001.docx-1-Gene

Paper: PMC11611766
